Gene lists read by software from the paper's tables and supplementary files (Rummagene). Names were converted to human gene symbols, whatever the organism studied; row order is not kept.

Genes (15): ORC4, CDC45, CDC6, DONSON, MCM5, ORC6, POLE, TRERF1, CDT1, GMNN, DPEP1, POLA1, MCM10, RAD21, GINS1
Column: ijms-22-00911.nxml--Unnamed_0
Caption: ears and aplastic or hypoplastic patella comprise the three core clinical findings in MGS (**Table 1**)  Common symptoms occurring in diseases caused by defects in DNA replication. This table compiles common symptoms of diseases discussed in this review. A more exhaustive list of symptoms can be found in Supplementary Table S2ORC1613800613803613804613805617564617063616835MCM4617827POLA1PRIM1POLE1POLE2POLD1POLD2PCNARECQL4MCM2

Genes (11): MCM4, POLE2, POLA1, RECQL4, POLE, POLD2, PCNA, MCM2, ORC1, PRIM1, POLD1
Column: ijms-22-00911.nxml--Gene_s_Affected

Paper: PMC7831139
